Paper: PMC4872072 (part 2 of 3)
Gene lists read by software from the paper's tables and supplementary files (Rummagene). Names were converted to human gene symbols, whatever the organism studied; row order is not kept.

Column: supp_gkv1519_nar-01887-x-2015-File009.xlsx-Sheet1-TSS_gene
Caption: SUPPLEMENTARY DATA
Genes (2314): ASCL2, TPST1, TBC1D14, API5, STRA6, SLC16A9, SLC3A2, PDK2, FAM222A, MAP4K4, CENPV, FNTB, SLC25A45, HINT1, ACO1, PDLIM2, TAB1, CCPG1, MYL6, METTL22, FGFBP2, PPOX, IQGAP2, CARD6, RPL26, ARB2A, NIP7, TMEM255B, SRSF8, TOR2A, ITGA9, B4GALT3, KMT2A, GAL3ST4, MECR, SLC41A3, ABHD6, NDUFAF3, ALG10B, DGKA, MINDY1, ATG101, DNPH1, ELOVL3, FOXA3, TIGD5, CRLF3, CDK3, MGAT5B, ARHGAP22, PCDHA1, ACOX1, TRPT1, KLHDC2, HOXA5, SPART, STOML1, RGMB, PRKAB1, RPL27, C2CD5, HCRTR2, PTPN7, ECT2, YY1, PAIP2, ARL6IP1, SNAPC5, IPO13, ZFY, TTLL4, SANBR, YME1L1, CIMIP2C, ARL8B, KDM2A, RAB32, ZNF268, GRK2, RNF146, ADORA2B, ITGA6, PCDHGB6, RBIS, C6orf141, MGRN1, CREM, DIPK2A, PCP4, QSER1, CIDEB, SLC24A3, SNAI1, EGR2, ARRB1, N4BP2, APP, NUP42, FRAT1, SF3A3, KCTD19, ALKBH2, ALDH3A1, BECN1, USP53, EXTL3, ADAMTSL5, GALR2, DIS3L, MED4, B3GLCT, MISO1, NDUFAB1, DEFB1, SRSF3, SELL, PIN1, CEP135, MCOLN2, VPS13D, CCDC50, EIF4EBP3, AP4E1, KIAA1549, ATP5MJ, OSGEPL1, RXFP3, TPPP3, SUPT3H, FXR1, ZNF589, LGALS3, SMPD2, STAU2, ANKRD52, LPIN3, RNF144A, INTS1, CFAP251, GNAS, PAQR9, SEMA5B, TRAM1L1, RAI14, DGKD, CAB39L, RERG, FLRT3, GRIN2C, THUMPD1, SPEF2, SPOCD1, SLC6A2, ZNF212, CDK5RAP3, DDX46, GRAMD1C, MDP1, C3orf70, GALNT4, CIZ1, PRXL2B, PDGFRL, LURAP1L, PTBP3, HDHD5, GGACT, RNF7, ABHD14B, MCUR1, SYNGR1, SCIN, PALM3, NCBP3, TARS1, TPH2, NPPC, TRIM65, LRRC10B, CMTM3, INAVA, ZNF777, PRKCQ, MICAL3, NR1H3, RAB23, USP42, BOD1L2, APBA3, KCNAB2, NKIRAS2, KLF7, EIF5B, CERCAM, PIK3C2A, VCF2, KIF20B, S1PR1, CCNJ, KCNA7, ZNF706, C5AR1, MAGEB2, SOS1, JADE1, CFAP418, KIFC1, SH2D4A, PLCB2, PIP5K1C, ANXA2R, SLC9A4, YJU2, EGFLAM, NCOA5, SAAL1, RAD51D, DOCK8, PHAX, TRAPPC5, SAMD5, ATMIN, DUSP23, VSTM4, RNF224, ZFP69B, ANKRD46, HES6, GOT2, OCRL, MAP6D1, HRAS, SPHK1, GPER1, SERTAD2, UNC5B, PCBD2, P2RX4, TOMM40L, ABCA3, CHEK1, SCAI, CAMK1D, MYO18A, CCDC83, SCRN2, CSNK1G2, APLF, USP3, CISD3, SGCE, ZNRF2, ONECUT1, HERC5, TMEM230, SLC19A2, CRABP2, DLC1, UAP1L1, ALPL, SLC35F1, ZFPM1, KHDC1, DNASE1, STX11, ATP7A, LPGAT1, SIGLEC10, USF2, EIF2D, ZC3H10, HTR1E, TMEM221, SLC39A8, WDR19, DPYSL2, SOCS1, CPLANE1, TGFBR3L, PRICKLE3, LMBRD2, HPS6, MMP17, OXR1, PSMD8, YAP1, EHD2, H2AC25, TMEM179B, BDNF, ITGB3, GDNF, CADM1, RPRML, ZDHHC1, ETV1, CTNNA2, DDX20, PCDHA11, CRBN, DNMT3B, BRD7, PYM1, NDST3, DUSP11, RAI1, GPR3, WDR70, SLC20A1, RBPJ, LIMK2, FAM234A, ALAD, KIZ, ULK3, PLPP6, DGKZ, RNGTT, RGS9, THAP2, AK3, FNDC3B, TMEM123, RUBCN, ZDHHC13, HAS3, PDCD6IP, DMKN, CYB5R4, TM7SF3, CIAO3, SPDYA, FRMPD1, CTXN1, NDUFA6, SGK1, DMAC2, RELT, MRPL23, H6PD, BIRC2, PYGO2, PARP1, BOLA3, SIRT5, SLC33A1, KPTN, RNF34, GOSR1, CALR, DHX8, CELF5, TNS3, FADS2, UTP6, ANAPC13, HEXIM1, NCKAP1, OPTN, KCNT1, PI4K2B, PTGER1, GRM4, BOD1, LOXL1, ABLIM3, TNFAIP3, PGAP4, LMNA, PEX7, SUGT1, TOMM22, ESCO1, TSTD3P, TFEB, NREP, RABGAP1L, SPATA20, COPZ1, LRRTM4, LHX2, ORC2, PRPF18, BTBD18, CHD9, SDC1, CDV3, MINPP1, TP53I11, TUBB2A, KAT5, PRXL2C, IFT46, TCTN3, MYO5A, MEGF8, TIMM50, CYP7B1, EML3, DNAH7, POLR3H, SAXO5, HAX1, ETFDH, KAT2B, JUP, SLC37A4, MYO16, FNDC3A, FOXE1, PRSS48, MAST1, HOXC10, TMEM201, SIK2, STAG1, ZC3H12D, TOMM6, ATP6V1G2, RAB37, HM13, GSTP1, CACHD1, LGALS12, EPHB1, WDFY3, SH3BGRL3, CALB2, ANKRD63, ZNF25, C3orf80, MAPRE2, COX7B, PSMD1, TMSB10, MACROH2A2, NEDD4, C1orf21, BARX2, PPP1R13L, USP4, NADK2, UBE2G2, NABP2, RETREG1, RINT1, LYRM9, CTPS1, CLU, PRICKLE1, FAR1, CYBC1, ITM2C, SETD6, AMBN, TBX6, CEP85L, NFKB2, VPS18, SMIM29, TCEA2, KDM3B, PAK6, METAP1, FBXL13, SSRP1, ERCC4, PCCB, LSM11, F2R, KCNIP2, SLC29A3, AHCYL2, AFF3, CASP6, TMEM8B, CCDC107, IVNS1ABP, ENTPD4, R3HCC1, CDIPT, MIPEP, TMEM150C, LRFN2, AAAS, ABCC5, GLTP, EXD3, PCDHB10, GCLC, PRPF40B, MEIOC, DPF2, BLTP3A, POMGNT1, SFN, IRAK3, PDE4DIP, SLCO5A1, SHISA5, PSMD3, INSM2, HJV, BLID, EML2, EIF3G, PRMT3, MATN2, POMK, FCHO2, PCDHGB7, OR6B1, UBE3D, PELO, NR3C1, DDX6, BACH1, GASK1B, RPP40, VGLL2, BATF3, MRPS33, PTPN11, SULF2, CEMIP2, TSLIG3C, TP53I3, LDLRAD1, MAP3K20, ZSCAN25, RGS20, EDN2, HBQ1, GHR, PDS5A, PSMC3IP, SPRYD4, ABCA2, ATXN7L3B, OMA1, UCK2, DHX34, NFKBIA, NCEH1, APPL1, ADAMTS2, HAAO, COL27A1, TM2D3, TBC1D9B, TRAF3IP2, COL23A1, NR4A3, MRO, NCKIPSD, RTN4R, RPS4X, ANKRD2, PLXNB3, DNMBP, FIBCD1, FGD6, CLPB, GDE1, FAM216A, CCR1, MSL3, RBM15B, HIF1A, FADS1, EXOG, WFDC10A, HEYL, ZNF341, MSRB3, ATP8B2, EDN1, TDRD6, RAD52, PXN, WDR89, GRIN3B, DAPK1, TRAM2, FAM43A, JRK, SCNN1G, STK38, EOMES, ADD2, TTLL13, GFI1, PLEKHA2, GBX1, IL1RAPL2, WDR38, HLCS, NDE1, RPL36A, GATAD2B, CUL5, TMEM170A, CCDC59, SYT6, USP47, EPB41L4B, MYCBP2, CRKL, KIF21B, TTC33, KLHL27, H1-0, SYCE3, NETO2, COMT, CSPP1, INHBE, INSYN2B, MGAT2, TMEM215, PPIF, ZNF638, RLF, CLOCK, PDE5A, NFATC1, PRMT6, B4GALNT1, TTC7B, MAP3K5, PAK5, P2RY2, STMP1, SATB2, CEBPA, PKNOX2, KCNK6, BCL2L11, RCOR3, EIF5, RALB, ALDH1B1, UBIAD1, GATA6, METTL21A, FAM76A, VPS36, PRKACA, MRPS34, DEFB129, DNAJA4, ARHGEF2, EEF1A2, MAPK8IP3, CYP2R1, IGFBP4, GET1, NEFH, BLOC1S2, KIAA1191, DGAT1, RPLP0, SPECC1L, NUDT15, KRT82, KCNF1, OSBPL3, UQCC2, ITGA4, TMT1B, MZT2A, LTBP4, ICA1, DMRT3, ELP1, CGRRF1, RUFY2, CATIP, WWOX, SH3GL1, CCDC85B, OSMR, IFT38, TSFM, FIBP, NMUR1, BTC, DNAJC22, NME1-NME2, HNRNPUL1, PLCD3, NAA20, RPS6KA5, ZNF180, MICA, GOLPH3, CEMIP, NOSIP, ADAP1, KCTD18, ASB6, CFAP299, PSMC3, WRAP53, SLC35B2, CARNMT1, THRA, TMEM51, PPARG, VCP, FHIP2A, TPRA1, RGS7BP, NPR3, DEK, PIPOX, ATAD2B, MB, EPDR1, SCAND1, USP2, SORBS3, VDR, ZBTB35, TMEM116, POU2F1, HCN1, ZFP91, OTOA, TMEM79, KPNB1, HYOU1, ZNF48, CIMIP5, PRAME, TBX21, AKR1B1, GSKIP, MMAA, SAMD4B, ELL2, POLR2H, GSS, PSTK, CORO1C, ZXDC, IL12A, PRKCG, H4C3, CES3, TCERG1, ZFYVE9, BZW2, UBE2Z, ZNF593, TRIM23, ASNSD1, SNRPD1, EML1, SMIM12, FHL2, SH3GLB1, ATG16L1, PPP6C, BMP1, PEAK1, TMEM267, MOGAT1, NTRK2, FMO4, TMC7, GCNT1, TUBGCP4, MRPL42, SNX20, CYBRD1, EPHX1, C1orf56, RPL22L1, SMIM8, C11orf68, CDK2AP1, EI24, MAP2K7, MYCL, CLPX, ZNF202, GHITM, BIRC3, SLC36A1, SRP9, RASGEF1C, FRG1, STAG2, TACC1, DDAH2, ILDR2, BACE1, ELK4, PCDHGA10, PTGS2, MOV10L1, CFAP58, ASAP3, MIXL1, C2orf72, PIGO, CCDC124, HMX2, COX11, RELCH, ESS2, EEF2K, HEBP2, UBR7, CREG2, PARD3, CREBBP, TMEM63A, INSIG1, SORCS2, RPL11, DCANP1, SMAP2, TIMCC, PRR16, ACCS, DECR2, C1RL, ENOX1, NECTIN2, DYNC2H1, SPAG1, RAB5IF, CFAP184, ZNF185, CMPK1, TAF15, E2F5, PTMS, PCDHB9, ANKS6, SLC1A3, REV1, HOXC5, SLCO3A1, SIRT3, DPAGT1, TBX1, ABCC4, MRPL28, GXYLT2, SMIM7, SLC25A48, OR5D16, ZNF480, DDI2, MXI1, TOP6BL, CNGA1, RARRES1, GULP1, BACH2, MCM10, OCIAD2, PFKP, DNAJC11, RPIA, RAB4A, DENND4B, SCUBE1, RIF1, UBE2B, MIF, RASA1, TRAPPC6A, SLC19A1, RASGRP1, SPIN1, FAM124A, DMRTA1, CD24, TMTC4, WRAP73, ATP12A, FAM171A2, TAFA2, BRSK2, RASL11A, C5orf34, MRPL17, EIF2B4, ENC1, LIX1, SIK3, SVIL, MELTF, ZNHIT2, GSTO2, RCAN2, PRPF38A, PRKAB2, NMB, TRIM28, DTD2, QRFP, DCN, POLR3B, EXO1, RTN4RL2, ILK, PRDX3, MLF2, UBXN2B, TMBIM1, PPA2, NDUFAF4, DMRTB1, SLAIN1, CAPN1, KLHL8, RNF43, RSL24D1, BCAR3, SMCO4, GUCY1A2, ETFB, HECA, MEST, ACKR3, ODAD3, SMTN, ZNF219, FTCDNL1, SPRY4, SNX18, MRPS30, BPGM, GABPB2, DBNDD1, MYRF, UBE2E3, KCNQ5, ANKRD35, BRAF, METTL5, ACVR1C, LIF, PPT1, LRRC75B, SAMD3, FAM171A1, SCO2, UTS2B, APPL2, TMBIM6, NRG1, BTBD8, DIP2B, PPT2, RBM8A, ROR2, NLE1, CFLAR, RABGGTA, SECISBP2L, ZIC4, SECISBP2, SKI, SCN8A, MGA, TNS2, DESI2, TNFRSF11A, DHRS4, PLEKHJ1, MAP2, PCDHGB2, RBM43, MACO1, SLC25A43, HBEGF, DOP1A, B3GALNT2, BBS2, NIM1K, COPS7B, C15orf40, MBNL1, VTA1, SRRM3, EOGT, BTBD17, MACF1, ZRANB2, POLM, FZD5, GNAI1, NFKBIZ, UBE2L6, MATR3, NDUFB7, NIPAL3, USP15, CXCL3, ATM, RSPO2, KLF9, NASP, ZNF34, CCDC177, THAP12, ACAP3, NOM1, RGMA, FABP5, SERF2, RDH5, NR6A1, CDC42BPG, OS9, RNF141, PDRG1, UBQLN4, CD86, C6orf89, CCDC71, GPRIN1, VRK3, PATZ1, PCNA, TOMM20L, EPM2AIP1, ADAMTS7, PDSS2, TMEM219, TMED9, SEMA3G, SPOCK1, FBXO17, SEMA3F, AP2A2, ZFP36L1, PAGR1, AQP11, CACNA1H, SCN3A, SCARA5, NIPSNAP2, CRYBG3, RPS14, PCDHB12, PTP4A2, ADAMTS1, NDUFAF6, PROKR1, RPP14, AMIGO2, NSMCE4A, NOTCH1, SLC25A19, PTGER4, SEMA3C, TEX261, PSMD11, ZBTB45, NRBF2, EXOC6, FAM220A, CLDN10, RAB11A, NKD2, ZNF282, HECTD1, CATSPERG, TBC1D25, TRIM5, CYP26A1, BAHD1, FBXO4, CMTM4, PSMB4, DCAF5, CLASP2, ARHGEF16, BNIP1, NRTN, C16orf95, NLRP12, SLC16A1, TRIM58, U2AF1, LRP10, GAMT, ADRA1B, HOXB5, PLXNC1, LDHAL6A, CILK1, PPIL4, TMEM134, TMEM192, CCDC6, SYNM, ALG10, GDPD1, KANSL3, SLC39A13, IL6R, RPS15, NPAP1, ARF6, ANKRD39, MAPK9, SIRT1, RANBP17, IGSF11, TRADD, HSD17B6, DNAAF3, RBBP6, KIFBP, HNRNPDL, ATP6V0D1, GREB1L, SLC4A8, LRRFIP2, SRF, RPAP3, CLGN, LAMA3, ZNF423, L3HYPDH, ZNF555, RUNX1T1, DIRAS2, ST6GAL1, UIMC1, CMBL, DHRS13, SCG2, RUSC2, NEURL2, MAP7, MAPK1IP1L, RPL39L, CNTN5, PIGH, CACNB3, RBM33, DAPK2, GRAMD2B, TLR10, MYC, CDC73, SLC30A5, KRTAP21-3, MIEN1, VPS13C, NPR1, CMPK2, CSK, RMDN1, FAM241A, TRAPPC3, MAP10, CTSL, DET1, PTPRE, CCL8, OGDHL, ARK2N, PPP1CA, CA13, MOB3B, INTS7, CRISPLD1, CIB2, MAP4K5, EHD1, SLC31A2, AGO1, ZNF843, CDC14B, TNFRSF8, FAM241B, CBLL1, POLR2C, SETD1A, UGCG, HAPLN2, IPO8, ZFP64, MCCC2, STARD10, HIVEP3, ADPRS, TRPC4AP, SELENOM, FOXD1, PALM, NOP10, KIF26B, S100A5, ZNF786, MKNK2, NAAA, GTF2A2, CPEB3, LIAS, MED12L, NEURL3, CD274, AP5S1, ZNF318, LRRTM3, PENK, GFM1, MYO1B, CAD, ZBBX, MARCHF7, RSF1, TAMM41, SMIM13, NCBP2, SLC25A15, EIF4EBP1, TRIM4, DENR, GRID2, RCC2, NKAIN3, ZNF425, CYB561D1, TTC13, GGT7, ZNF582, ZNF462, ABCB10, NAGK, FOXL2, PRR14, JAK2, CEBPB, ITLN2, CD80, MTERF1, PPP5C, KLF5, TMCO6, CYREN, ICA1L, ATAT1, CBS, UBE3A, SAMD13, GCHFR, TGFBR3, SLC60A2, RBM19, WASHC5, ZDHHC18, WDR91, RSAD2, KDELR1, DLGAP2, STX16, GSTA4, ACTA2, OR5D14, RASGRP3, MLNR, RIPK2, MIF4GD, STYK1, RNF216, SCAF11, TAF1C, CXADR, ADAM32, NEK5, MARF1, FNDC5, RHCG, AKAP8L, SERTAD1, FAM151B, CNEP1R1, SLC34A2, HOMER3, RBM17, RPL32, KIF27, U2AF2, EXT2, NUP43, FAM217B, CNN3, SH3RF1, RESF1, TRHDE, MS4A6A, SYNJ2, ERLIN2, P4HA1, ZMIZ1, NBR1, SH3GL2, SAR1B, SSX2IP, HINT3, DENND6B, RETREG2, ELOVL2, SLC25A22, SLC7A7, CYRIB, PCDHB2, SPECC1, ATG13, GNG11, PALM2AKAP2, WHAMM, UHMK1, PIP5K1B, CASP3, SUFU, SEC14L1, TCF24, LRRC71, GPR158, CLTA, NHSL2, ACBD4, TLR1, FAF2, KIF1B, NWD1, HPCA, TPD52L1, RPL18A, PHLDA1, OR9G1, PDLIM7, RBM24, ZYG11A, BCAS4, STK17A, BTBD7, TGFA, PCDHB6, DEFA4, MREG, CFAP157, OXTR, KITLG, ARAP2, PPM1F, PPARD, DEF8, TAF6L, PMP22, AP3M2, REX1BD, SLC61A1, RNF214, ZNF783, GPR37L1, CARM1, EID2B, PCDHB8, RPS5, BAIAP2, MTRES1, POLR3E, TRDMT1, IZUMO4, PBXIP1, GATB, TMEM18, MYO15B, PARP14, MTFR1, RAP2B, ADSS2, ARPC3, TYW3, TDRD3, EHBP1, EIF3F, RBM45, WDR6, AMPD2, ALCAM, GLIPR1L1, TMOD4, SYNJ2BP-COX16, NOL9, OLFML3, SIPA1, ATP5ME, TRMO, BBS5, DHX16, IFI27, HSPA2, RASGRP2, FOXJ3, ST3GAL2, VARS1, LONP1, XXYLT1, RASGRF2, NCOA4, GON7, PLXNA4, LRRC49, CCDC87, RPS3A, ZNF692, SORL1, MED17, POMT2, SMPDL3A, SLC33A2, RFPL2, ADGRG3, VANGL1, ZNF585A, TARS3, TMEM44, LRIG2, FBXO42, IRF9, IL1RAP, CCDC63, CCN1, PLCB3, NPY1R, MAP2K1, COCH, IRAK1, SLC2A1, CADM2, P3H2, ENDOG, HRH3, PDS5B, TYSND1, RPS19, NHERF1, TDRKH, NEMF, PRPF6, NPEPL1, GPX8, DVL1, GATAD1, MTARC2, LARP7, CHST11, ZNF497, FCN2, TRIM13, CFAP410, PCNX1, PPP2R2A, SLC17A7, CTCF, SDHC, MAP4K2, EEA1, KIAA1549L, RAB18, P4HTM, LYPLAL1, CUX1, CAV1, TMEM141, UTP23, UST, ADK, XYLB, GORASP2, RAB12, PHLDB1, TNFRSF10D, GAA, ADCK5, KHK, TMCO4, P3H4, PFDN4, TNR, RARS1, VIRMA, WBP4, RAB8A, TPM1, RCOR2, HIF1AN, TIGD4, VPS13A, NEO1, RUFY4, IER3, FLOT2, WSCD2, PCDHB5, BAMBI, CNPY1, CDC27, PCDHGA11, LUC7L2, PAN2, CDC23, HIC1, CLIC4, RPS26, RND3, GINS4, MRPS2, SLC14A2, FGFR4, SCN4B, CCBE1, TMEM74, NOL7, DTD1, GPSM3, RIMOC1, SLC48A1, BACC1, RAX, GNAO1, TSPAN12, RXYLT1, KIAA0232, SPDEF, FDX1, PRRC2C, PREP, NUP155, TMEM131L, CCT2, PSMD9, SIK1, GDF15, ZNF554, FAM3C, TONSL, LYPD6B, BCO2, EDEM2, TBC1D21, GLIPR1L2, EPHB3, LCN1, PGBD2, RBM22, CCDC184, NFE2, ARL4A, ATP6AP1, KMT5B, APBA1, DZIP1L, DOCK6, GEM, VPS4A, TEDC1, COIL, OPRM1, CXXC1, KIF21A, LENG1, UTP25, KATNBL1, COL6A2, GLIS3, RAB14, PGAM1, TCF7L2, MYH7B, FER, BOD1L1, SLC25A51, CPNE4, NBPF1, COL8A2, ALDH6A1, SH3BP5, CDH22, CBL, UPF1, FOXD2, ZNF821, MATCAP2, HSD3B7, PSMC4, CKAP5, IFI35, EHD3, ARHGAP42, DMTN, APOL2, PCDHB16, ELMOD2, KIAA1328, ZFTA, HSBP1L1, MUS81, HROB, NT5DC1, MOGS, PRSS12, VPS35L, NLRX1, BAK1, TSPAN33, ADRM1, QDPR, FGF8, GPRC5B, TPBGL, GRPR, DOCK3, RPSA, GP1BB, THAP3, MED23, UTP3, RPL10A, CRAMP1, MON1A, MAPK14, HPCAL1, ULBP3, CAPN2, HTR7, CCDC110, NOC3L, FCRL5, SMARCA5, MKS1, UBXN4, ATXN3, RBX1, C1orf52, GALNT14, SFRP4, PCBP2, BCLAF1, EXOSC6, PDGFD, C10orf88, H2AX, MEIS2, ZFAND4, SCP2, FRS3, FBXO7, ASB8, ZNF616, IRGM, BRPF3, PLEKHG2, MPLKIP, ZBTB34, HOXA10, KYNU, RRAGA, KCTD12, TAF7, SCAF8, CEP120, UQCRH, COXFA4L3, CDK14, PRKCD, LPAR1, ATP5MC2, RUSC1, ATP6V1D, ZNF469, RPL36, C9orf40, KCNH1, ARHGEF3, HPD, FNDC1, RIMS3, LRRC59, NMNAT3, NAA50, CCDC25, RNF215, GDF6, EARS2, ZCCHC4, ODR4, TBC1D19, FBXW5, PARM1, KIFC3, SRSF4, ABHD17B, DTWD2, PLAGL1, AKAP1, KANK1, ZNF829, RDH10, RALGAPB, MSANTD1, MYO1D, TLN1, GCSAM, TRIM8, RPL38, KMT2E, YDJC, RPL5, ZC3H12C, BCL2L1, MYLIP, TAP2, HIBCH, DPY19L1, LRRC42, ITPK1, STEAP1, LAMC3, FZD7, ZNF746, NMNAT2, NME2, RGS6, ACAD11, KIF22, ITGA5, SCAP, PLAC8, MED20, BBC3, ILF2, FBXO34, RNLS, PAIP1, XTBD1, FAM162A, LIMCH1, ENG, CDC37L1, ZNF691, STXBP3, DEF6, ARMC12, NGFR, TASOR, BOLL, DEFB123, EMID1, KCTD6, PMVK, NHSL3, HYCC1, NRXN2, BMPR2, DUS2, TXNRD1, HIGD2B, TLCD4-RWDD3, VBP1, TSPAN2, RAB3IP, OSBPL7, GRIN2A, TTLL11, BDH2, NOB1, DEPDC1B, NFATC2, MTHFD1L, TMEM60, SMARCC2, TRAM1, SAMD9, PXYLP1, CBLN2, KCNJ11, PTPRU, KRTAP11-1, SIRT4, ASF1A, GYS1, SGPL1, SLC12A9, DAGLA, UBE2V2, C1QBP, PINK1, MTMR6, UBTD2, KCNE1, IPO9, F5, FTSJ3, VSTM2L, GBX2, POU2AF3, GFER, GDF7, FITM2, GPR135, ANKRD6, GPAT4, COG2, TENT4A, KAZN, PKN3, NCALD, LMTK2, TLCD1, CPSF1, SHB, BYSL, ANKRD31, TTC31, IRAK1BP1, SMYD3, RAB2B, ATAD1, POLR3A, DHRS7, NAA60, FXN, NFE2L2, SYT17, ZBTB39, FDXACB1, ITM2B, SERPINE2, C1orf115, OTUD3, RNF14, TK2, SMTNL1, PPP1R14C, EXD1, EP400, CCDC127, NPTXR, SLC27A2, SLC25A27, CLYBL, ZNF398, ALG5, ARMC5, PMPCB, PKIB, ROMO1, DYNC1LI2, DHRS9, SCN2A, ZNF548, COMTD1, MICALL1, STBD1, TMC5, RWDD3, GALT, CRTC3, CNIH1, PGAP2, OLFML2A, SOFU1, ZNF839, TLL2, MTMR9, MARS2, DPP8, SUDS3, MIS18BP1, MRPL34, ELANE, DDX55, SLC29A1, SLC7A10, NAA15, SEPHS2, TMEM229A, CASP7, TICAM2, RIPK3, NXPH3, PRDM4, AP4B1, B3GAT2, FANCI, FAM199X, ENAM, ETS2, DLG3, PODNL1, INTS15, NUDT17, YTHDF2, NUS1, PLEKHG5, TCAF1, TCAIM, HS1BP3, RHOU, ATP6V1G1, C5orf15, SAT1, SRD5A3, ANKRD33B, WNT1, GTPBP10, FAM221A, PARL, TRAPPC10, PTPRM, HCN3, SLC60A1, CD8A, PIM1, KIAA1217, CPNE2, MUCL1, RGS4, DPH7, MRE11, ANKRD10, VLDLR, SSBP4, CARMIL2, UPK2, POLR1F, ARSK, INTS14, CENPS-CORT, CLUL1, TMEM106C, HOOK2, PLEKHG4, CCDC149, SRXN1, MND1, DENND5B, GPR150, NDUFB10, RFFL, FUCA1, S1PR3, PIK3AP1, SAC3D1, SYBU, STEAP2, SLIT1, POLR2D, CIAO2A, IBA57, AGAP2, ANTXR1, APBB2, TRAF6, PARP10, RSAD1, AP1S3, LGALS2, STRBP, ACTL10, SLC39A14, USP33, INTS11, SRSF9, XKR5, NOL11, OGFRL1, FAAP20, PLEKHB2, PAFAH2, MIB1, TMBIM4, PIK3IP1, SLC44A3, CXCR1, UNC5CL, STAM2, DNMT3A, TSPAN17, ZBTB33, FFAR1, NR2C1, PRDX1, LSM5, UQCRC1, PTK2, PABIR1, BCAS2, PCDHGA12, SPMIP4, DHX58, SMARCD1, NECAP2, SNRPE, FLVCR2, RPRM, NTS, TXNL4A, DEDD, THOC5, TBC1D20, FRA10AC1, PCDHGC3, CHD1L, TREX1, CELF1, MAGIX, TGM2, AARS2, ERMP1, ZC3H7A, ABCB8, ACIN1, SPRY1, CNNM4, IARS1, LZIC, REEP5, DAB2, RPN1, DNM1, DDX60, NSUN4, NHLRC1, ZNF592, GPR160, DKKL1, PRKAA1, CAMLG, CYS1, NKX2-2, GMFB, GMPS, ZNF354A, SLC11A2, KBTBD3, CDK17, SKA2, CAMTA2, MTDH, NAE1, TWSG1, BNIP3L, PBLD, ZEB2, BEND3, CCDC175, PSMD6, DDX21, ERMARD, SPTB, CCDC117, KCNA3, MIER1, FAM131C, RPS20, AQP3, MAP1LC3C, SLCO4C1, PACSIN3, TAF1B, PIR, RHOT2, AHCYL1, TTC5, IFNW1, CENPW, AQR, PTPRK, SOCS2, CYP20A1, ECI1, FAM111A, GNPTAB, GTPBP4, RFK, THNSL2, PAK1, FAM47E-STBD1, INO80D, ADAMTS17, LAMC1, UBE2Q2, ICAM4, SYS1, DIAPH1, FAM169A, TMEM272, ALG13, SFR1, DDX18, PEX1, TIMM22, ANKRD13D, SNRK, PCDHGA4, LRRIQ4, SPRYD7, LIFR, MRPS12, NBN, ZCCHC3, UCHL3, ZDHHC22, EEIG2, RADIL, MYCBPAP, AGBL3, ZNF114, UBE4B, KISS1R, HECTD2, ANXA6, CCDC7, DKK1, ANXA5, PPIL6, CLTB, RHOT1, HPS3, SLC7A6, TBCE, FOXN2, CRTC2, MARCHF2, ATXN7L1, SYCP2L, ZNF507, EID2, UBA1, NTAN1, XPNPEP3, CNNM3, MAPKBP1, SMIM5, ZNF280B, PROS1, LENEP, EPRS1, PRMT2IP, CRACR2A, NUMB, CHMP6, MEAF6, PSD3, PTGER2, LMBRD1, FLNB, ZNF438, BPTF, SLC1A4, PSMB7, ZNF611, GLDN, IRAK2, FLT3LG, ITGA10, MTHFS, MRPL38, TAP1, OR2L13, ZNF266, TDRD7, PITX3, FABP6, GOLM2, DTX4, TSC22D2, PDGFB, ST3GAL5, DCTN1, SRI, SPR, HECW2, MICAL1, SLC2A10, SAE1, MRPL39, ANO3, SLC39A1, C19orf25, CDH23, EGFL7, DISP3, PIGC, CD55, RRS1, COX14, LRRC3, SLC25A37, LOX, TYRO3, ABCD4, RNPEPL1, KRTCAP2, NSFL1C, ODAD4, ZNF234, HS3ST1, IRF1, IGBP1, VSIR, UBE2D3, DPY19L4, TMOD1, CASKIN2, CDC42SE1, TLR5, CEP85, PFKFB3, FARP1, SDCBP2, NFU1, PPP1R3B, PDGFC, MAP3K6, HDDC3, SACK1D, AXIN1, CAB39, TUT4, D2HGDH, PRTFDC1, SLC25A17, ABHD1, AMFR, GEMIN4, SH2B1, CCDC71L, MDGA1, STX10, RTN4, PCDHA8, TNKS2, ENOSF1, SCD5, NAP1L1, RRP1, FASTKD4, PDE4A, H2AZ2, ECE2, DCXR, SMPD4, LSM2, HERC6, PPP1R1C, METTL23, BEND6, TUFM, ZC4H2, CPE, MAPT, CDCA8, RRAGB, NUAK2, NNT, ANO6, FBXO6, DSEL, NFIL3, C10orf105, CLINT1, RRP9, CXorf58, YLPM1, ABCE1, ANP32B, PCDHA7, MFHAS1, PURA, ASTE1, ALG9, ECHDC2, EFHD1, GRID1, ZNF3, FGFR1, MRPL58, GRIN3A, DNLZ, NT5C, HOPX, FASN, RHOC, DCTPP1, DECR1, ODAD1, PDZD9, UBA6, ELOC, MARVELD1, TLR6, SPG11, AP1B1, RCC1, DUSP1, SNX16
